Paper: PMC3766266 (part 36 of 105)
Gene lists read by software from the paper's tables and supplementary files (Rummagene). Names were converted to human gene symbols, whatever the organism studied; row order is not kept.

Column: 1476-4598-12-70-S6.xlsx-c2_all_v3_1_symbols_7ARACNE_FAe-PGM1
Genes (1512): ABCB4, ABCC10, ABCC2, ABCC3, ABCD3, ABCF2, ACADM, ACAP1, ACBD4, ACER3, ACOT7, ACP5, ACTA1, ACTN4, ACVR1B, ACYP1, ADA, ADAM11, ADAM28, ADAP2, ADCY1, ADCY2, ADCY5, ADCY8, ADCY9, ADGRE2, ADRB1, ADSL, AGPS, AHCTF1, AHCY, AHNAK, AHNAK2, AHSG, AIMP2, AIRE, AK7, AKAP1, AKAP12, AKR1A1, AKR1C3, AKT2, ALAS1, ALCAM, ALDH1A1, ALDH3A1, ALDH3B2, AMACR, AMN, ANKRD33, ANKRD55, ANLN, ANP32B, ANPEP, ANTXR2, ANXA2, ANXA3, ANXA5, AOPEP, AP1S2, APAF1, APCS, APEH, APLN, APOC3, APOE, AQP6, AQP9, AR, ARAF, ARAP2, ARCN1, AREG, ARG2, ARHGAP26, ARHGDIA, ARHGEF25, ARHGEF40, ARID3B, ARID5B, ARIH1, ARLN, ARSG, ASAP2, ASCL2, ATAT1, ATF3, ATG14, ATG3, ATG9B, ATL3, ATM, ATP2A1, ATP2B2, ATP5MG, ATP6V1C1, ATP6V1G1, ATP8A1, AXIN1, AXIN2, AXL, B3GALT5, B3GALT6, B3GNT5, B3GNT8, BAD, BAIAP2L1, BAIAP3, BCL10, BCL2L1, BDKRB1, BEX4, BGN, BHLHE40, BHMT, BKGD, BLM, BORA, BRCA1, BRD8, BRD9, BRDT, BTG1, BTG2, BTK, BTNL9, BUB1, BUB1B, BZW2, C11orf96, C1QA, C1QB, C1QC, C1QL3, C1R, C2CD4B, C3AR1, C3orf80, C5orf24, C8orf33, CA10, CABIN1, CACNA1G, CACNA2D3, CACNB3, CADM1, CALD1, CALM3, CALML3, CAMK2A, CAMSAP2, CAP1, CAPS, CARD11, CARS1, CASP3, CASP8, CASP8AP2, CAT, CAV1, CAVIN2, CBLB, CBX2, CBX3, CBX5, CBX6, CBX7, CCDC117, CCDC34, CCDC86, CCK, CCL17, CCL22, CCL23, CCL3, CCN2, CCNB1, CCNB2, CCND2, CCNE1, CCNG1, CCNG2, CCP110, CCR9, CD164, CD200R1, CD300LD, CD34, CD36, CD3G, CD44, CD55, CD5L, CD80, CD81, CD82, CD83, CD84, CD9, CDA, CDC16, CDC25B, CDC42, CDC42EP2, CDC45, CDCA8, CDCP1, CDH11, CDK1, CDK17, CDK2AP2, CDK5R1, CDK9, CDKL1, CDKN1A, CDKN2A, CDR2, CDT1, CEACAM6, CEBPB, CEBPG, CELA1, CEMIP, CENPF, CENPK, CEP290, CEP55, CEP57, CERS2, CFB, CFHR1, CFP, CGRRF1, CHAC1, CHAF1B, CHDH, CHEK2, CHL1, CHST1, CHST11, CHST4, CHUK, CIDEC, CILK1, CKAP5, CKB, CKS2, CLCA2, CLCN4, CLDN10, CLDN5, CLEC5A, CLIC1, CLIP2, CLK3, CLNS1A, CMTM6, CNNM2, CNP, CNTNAP4, COL14A1, COL15A1, COL8A1, COLEC12, COQ10B, CORO1C, COTL1, COX6C, COX7C, COX8A, CP, CPD, CPE, CPEB4, CPS1, CR2, CRABP1, CREB3L3, CREM, CRISP1, CRK, CRLF1, CRY1, CRYL1, CRYZ, CS, CSE1L, CSPP1, CTDP1, CTNNB1, CTSB, CTSC, CTSF, CTSL, CTSO, CTSS, CTSZ, CUEDC2, CUX2, CWF19L1, CX3CL1, CXADR, CXCL12, CXCL16, CXCL2, CXCL3, CXCL6, CXCL8, CXCR4, CXCR6, CYP1B1, CYP2E1, CYP7B1, CYRIA, DAB2, DAG1, DAZAP2, DBI, DBT, DCC, DDB1, DDIT3, DDOST, DDX18, DDX60, DEFB110, DEK, DENND2A, DENND2B, DENR, DERA, DGKQ, DHPS, DHRS1, DHRS9, DHX15, DIAPH3, DKC1, DLK1, DLX1, DNAJB6, DNAJC22, DNAL1, DNALI1, DNMT3A, DNPEP, DPP6, DPY19L1, DPYS, DRAM1, DSN1, DSTN, DTNA, DUOXA2, DUSP10, DUSP2, DUSP5, DUSP6, DUSP7, DYNC1I2, DYRK2, E2F2, E2F3, E2F5, E2F8, EAF2, EBP, ECM1, EDN1, EEF1G, EFHD1, EFNA1, EFNB1, EFNB2, EFR3A, EGR2, EGR3, EHHADH, EHMT2, EI24, EID1, EIF2AK2, EIF2D, EIF2S1, EIF4A3, EIF4G1, EIF5B, ELK3, ELK4, ELOVL2, ELOVL4, ELOVL5, EMB, EMG1, EMP3, ENO3, ENOPH1, ENPP1, ENPP2, ENPP3, ENTPD3, ENTREP3, EPB41L3, EPHA1, EPHA2, EPS15L1, EREG, ERN1, ERRFI1, EVI2B, EXOC5, EXOSC9, EXT1, EYA2, F11, F11R, F13B, FAM107B, FAM114A2, FAM117A, FAM135A, FAM193A, FAN1, FAS, FBLN7, FBXL15, FBXL5, FBXO3, FBXO40, FBXO6, FBXW8, FCER2, FCGR2A, FCGR2B, FCGRT, FCMR, FDFT1, FDXR, FEN1, FERMT1, FES, FEZF2, FFAR2, FGF2, FGF7, FGFR1, FGG, FGL2, FHL1, FIBIN, FIGNL1, FKBP1B, FLNC, FLOT2, FMNL1, FMNL2, FMR1NB, FOSL1, FOXA1, FOXA2, FOXB1, FOXF1, FOXN3, FOXO1, FOXO3, FRMD4B, FST, FSTL5, FURIN, FXYD1, FYB1, FZD7, FZD8, G6PC1, GABRA1, GABRB2, GAL3ST4, GALNS, GAPDHS, GAS1, GAS7, GCK, GDAP1, GDE1, GDF15, GDI1, GDI2, GFRA1, GGA2, GGH, GGT1, GIMAP6, GINS2, GIPC1, GIT2, GJA1, GLP2R, GLRX, GLS2, GLUL, GMFB, GMFG, GMPPA, GNAI1, GNAI2, GNAI3, GNAQ, GNAS, GNB1L, GNB2, GNB3, GNG11, GNG4, GNL3, GOLGA4, GPC1, GPIHBP1, GPM6B, GPR135, GPR87, GPRC5B, GPS1, GPT, GPX8, GREM1, GRK3, GRM3, GRM5, GRSF1, GSAP, GSDMB, GSTM1, GSTM2, GSTP1, GTF2E1, GTF2I, GUCA2A, GUCY1A2, GUK1, GUSB, GYS1, GYS2, GZMB, H1-2, H2AC4, H2AZ2, H2BC17, H2BC21, H3C13, H3C3, H3C4, H3C7, H4C12, H4C5, HADH, HAGH, HAPLN4, HARS1, HBA2, HBB, HBEGF, HDAC2, HDAC4, HDAC8, HDAC9, HDC, HELLS, HEXIM1, HEY1, HEY2, HIC1, HIF1A, HILPDA, HIPK1, HIPK2, HJV, HK2, HLA-A, HLA-C, HLA-DPB1, HLA-DQA2, HLA-DRB1, HLA-E, HLF, HMGB2, HMOX1, HNF1A, HNRNPA1, HNRNPA2B1, HNRNPA3, HNRNPD, HNRNPF, HNRNPU, HOXA2, HOXB2, HOXB9, HOXD9, HP, HRH2, HSD11B1, HSD17B4, HSP90AA1, HSP90AB1, HSPA12A, HSPA1B, HSPA8, HSPB1, IAH1, ID1, ID2, ID3, IER3, IFI30, IFI44, IFI44L, IFIT3, IFITM1, IFNA1, IFNA17, IFNA21, IFNG, IFNGR2, IFT122, IFT22, IFT25, IGF1R, IGF2, IGFBP3, IGFBP4, IGFBP6, IKBKG, IL17RB, IL17RD, IL1B, IL1RN, IL4, IL40, IL6, IMPA1, INAVA, ING1, INHBA, INPP1, INPPL1, INSRR, INVS, IQGAP1, IQGAP2, IRF7, ISG15, ITGA2, ITGA8, ITGB7, ITM2A, ITPR1, ITPR2, JAK1, JAK2, JAM2, JCHAIN, JMJD1C, JMJD8, JUN, KANK2, KAT2B, KCNC2, KCND2, KCNJ10, KCNJ16, KCNJ3, KCNMA1, KCNMB1, KCTD12, KCTD7, KDM5C, KHNYN, KIF1B, KIF5B, KIR2DS3, KLF1, KLHDC1, KLHL6, KNOP1, KNSTRN, KPNA2, KPNA6, KRT18, KRT26, KRTAP3-1, LACTB2, LAMA2, LAMP3, LAPTM4A, LAS1L, LBH, LBR, LCK, LDHA, LEF1, LEPR, LGALS1, LGALS3, LGALS3BP, LGMN, LGR6, LHFPL2, LHX6, LIG3, LILRB3, LITAF, LLGL1, LMNB1, LOC728392, LONRF2, LOX, LRCH2, LRFN1, LRIG1, LRP1, LRRC1, LRRC15, LRRC37A3, LSM14A, LSM14B, LSM3, LSM5, LST1, LUM, LUZP1, LYN, LYRM2, LYRM9, MAFF, MAGEC2, MAGI2, MAN1C1, MAN2B1, MAN2B2, MANEA, MAP1LC3A, MAP2K1, MAP2K2, MAP2K3, MAP2K5, MAP2K7, MAP3K2, MAP3K3, MAP3K7, MAP3K9, MAP7D1, MAPK13, MAPK14, MARCKSL1, MAZ, MBOAT1, MBP, MBTPS1, MC4R, MCC, MCCC1, MCHR1, MCM3, MCM4, MCM5, MCM7, MCTP2, MDFIC, MDM2, MED11, MED22, MED23, MEF2A, MEGF9, MELK, MFN2, MGAT4B, MIDEAS, MIF, MINAR2, MINDY1, MIS12, MLLT3, MME, MMP1, MMP12, MMP2, MMP24, MMP3, MMS19, MNT, MPZL2, MRAP2, MRC1, MRPL34, MRPS21, MRTO4, MSH6, MSI1, MSLN, MSN, MT1HL1, MTAP, MTFP1, MTHFD1, MTM1, MTR, MTRR, MUC2, MXD1, MYBL1, MYC, MYCT1, MYEF2, MYH10, MYH3, MYNN, MYO1B, MYO1G, MYO5C, MYO7A, MYOF, NAA10, NAA50, NACC2, NAGPA, NALF1, NANS, NAP1L1, NAP1L2, NAP1L3, NAT1, NAT10, NBN, NCBP1, NDRG2, NDRG4, NDUFA2, NDUFB1, NDUFS5, NDUFS6, NDUFS7, NDUFS8, NDUFV3, NEFH, NEFL, NEFM, NELFA, NES, NETO1, NFAM1, NFIA, NFIB, NFIL3, NFIX, NFKB1, NFKB2, NFKBIA, NGEF, NGF, NHERF2, NID1, NKG7, NLGN4X, NMD3, NNMT, NNT, NOCT, NOS3, NOTCH2, NOX5, NPNT, NPTX2, NPY2R, NQO2, NRIP2, NRP2, NRXN1, NTAN1, NUB1, NUDT11, NUDT15, NUDT21, NUP210, NUP98, OAS1, OAS2, OASL, OAZ1, OCSTAMP, OGFR, OGG1, OIP5, OLFM1, OLFML3, OMA1, OPN1SW, OR52D1, OR52M1, OR5P2, OR6B3, OR7A10, ORC4, OSBP2, OSBPL8, P2RY11, PAK1IP1, PAPPA, PARN, PARP9, PAWR, PAX5, PBX1, PBXIP1, PCDH17, PCGF5, PCK1, PCMTD1, PCNA, PDAP1, PDCD4, PDCD6, PDE1A, PDE5A, PDGFB, PDGFRA, PDHX, PDK3, PDLIM1, PDPK1, PDZD2, PELI1, PER2, PEX10, PFDN2, PFKP, PFN2, PGAP1, PGM3, PGRMC2, PHACTR4, PHB1, PHETA1, PHF23, PHKB, PHLDA1, PHLDB2, PHOSPHO1, PHOX2B, PHYH, PIAS3, PIGA, PIK3C3, PIK3CA, PIK3CB, PIK3IP1, PIK3R1, PIK3R2, PIK3R3, PIK3R5, PIM1, PIN1, PIP5K1B, PITX1, PIWIL1, PKMYT1, PLA2G4A, PLA2G5, PLAAT3, PLAAT4, PLAC8, PLAT, PLCB1, PLCL2, PLEKHA2, PLEKHA4, PLEKHB2, PLET1, PLGRKT, PLIN1, PLIN2, PLIN3, PLP1, PLP2, PLPP2, PLSCR1, PLSCR2, PLSCR4, PLVAP, PMP22, PNISR, PNPLA4, PODXL, POLD4, POLE2, POLR2B, POLR2C, POLR2F, POLR2K, POLR3G, PON1, POU2F2, PPA1, PPAN, PPARG, PPFIA1, PPIG, PPIL3, PPP1R3C, PPP2CB, PPP2R2B, PPP2R5C, PPP3CB, PPT2, PRC1, PRDX2, PRDX3, PRKAA2, PRKACA, PRKACB, PRKACG, PRKAR1B, PRKAR2B, PRKCA, PRKCG, PRKCQ, PRKG2, PRKN, PRKRA, PRKX, PRMT1, PROCR, PRODH, PRPF39, PRPS1, PRPSAP1, PRPSAP2, PRR11, PRSS16, PSAP, PSEN1, PSMA4, PSMB6, PSMB8, PSMC1, PSMC4, PSMC6, PSMD10, PSMD11, PSMD13, PSMD3, PSMD5, PSMD6, PSMD7, PSMD9, PSME3, PTGER2, PTGER3, PTGIS, PTGS1, PTK2, PTPMT1, PTPN1, PTPN2, PTPRC, PTPRD, PTPRK, PTTG1, PTX3, PXK, PXMP2, PYGL, PYROXD1, QPRT, RAB11A, RAB11FIP3, RAB14, RAB25, RAB31, RAB3GAP2, RAB5A, RAB7B, RABEPK, RABIF, RACK1, RAD1, RAD21, RAD50, RAD54L, RALA, RALGDS, RALY, RAMP1, RANBP1, RANBP2, RARRES1, RASA3, RASSF4, RASSF6, RAX, RB1, RBIS, RBL1, RBP1, RBX1, RCAN2, RCC2, RDH12, RDH5, REEP1, REEP5, REPS2, RFC4, RFC5, RFLNB, RGL1, RGS16, RHBDF1, RHOB, RHOC, RHOT1, RHOU, RIC1, RIMKLB, RIPK2, RIPOR2, RIPPLY3, RLN1, RNASE4, RNF11, RNF113A, RNF181, RNFT1, RNH1, ROR2, RPA3, RPGRIP1, RPL10A, RPL12, RPL15, RPL18A, RPL24, RPL29, RPL32, RPL34, RPL36A, RPL3L, RPL4, RPL7A, RPN2, RPP38, RPS21, RPS27A, RPS4Y1, RPS6KA3, RPS6KB1, RPUSD2, RRAGB, RRAS, RRM2, RTL8C, RTP4, RUFY1, RUNDC3B, RUVBL1, RYBP, S100A12, S100A4, S100A7, S1PR1, S1PR3, SACM1L, SALL1, SAMD9L, SAR1A, SASH1, SAT1, SC5D, SCD, SCG3, SCG5, SCN1B, SCN3B, SCNN1A, SCPEP1, SDC4, SDCCAG8, SDHAF3, SDR42E1, SEC61A1, SELE, SELENBP1, SELENOM, SELENOT, SEMA3F, SEMA6C, SEPTIN6, SERINC2, SERPINA3, SERPINB5, SERPIND1, SERPINE1, SF3B3, SFN, SFRP1, SFXN5, SGSM3, SH2B3, SH3YL1, SHB, SHCBP1, SHH, SIKE1, SIRT7, SKP1, SLBP, SLC11A1, SLC13A2, SLC14A1, SLC16A3, SLC19A1, SLC1A3, SLC1A5, SLC24A3, SLC25A28, SLC25A34, SLC25A37, SLC25A5, SLC25A6, SLC26A2, SLC27A3, SLC2A12, SLC2A3, SLC30A3, SLC35A1, SLC37A1, SLC38A2, SLC39A14, SLC3A1, SLC41A1, SLC4A2, SLC68A1, SLC6A12, SLC6A14, SLC6A9, SLC7A1, SLC7A10, SLC7A2, SLC7A5, SLC7A8, SLC8A3, SLC9A1, SLC9A6, SLC9D1, SLCO2A1, SLCO3A1, SLIT3, SMAD6, SMARCA1, SMARCA5, SMARCE1, SMC1A, SMC2, SMC4, SNAI3, SNAPC3, SND1, SNN, SNRNP40, SNRNP70, SNRPE, SNRPF, SNTB2, SNU13, SNX17, SNX24, SNX6, SOCS1, SOD2, SORBS1, SOX1, SOX11, SOX17, SOX4, SP4, SPARC, SPATA2L, SPATS2L, SPCS2, SPP1, SPRED2, SPRR3, SPTAN1, SPTBN1, SPTLC3, SPTSSA, SREBF2, SRI, SRPRA, SRSF4, SRSF5, SSBP1, SST, SSTR1, ST14, ST18, ST3GAL1, ST3GAL6, ST8SIA1, STAG1, STAR, STARD4, STAT5B, STATH, STC2, STK17A, STMN1, STX12, STXBP3, STXBP5L, SUB1, SUMF1, SUPT4H1, SYCE2, SYK, SYNGR1, SYNPO2L, SYTL4, TAB1, TACSTD2, TADA2B, TAF12, TAF1C, TAGLN, TARBP1, TAX1BP3, TBC1D8B, TBXA2R, TCF4, TCF7, TCTN1, TECR, TENT4A, TEPSIN, TERB1, TFB2M, TFDP1, TFF1, TFF2, TFF3, TFRC, TGFA, TGFB1, TGFB3, TGFBR1, TGM2, THBS1, THOC1, THOC2, THSD7A, THUMPD2, TIA1, TIGAR, TIPARP, TJP2, TLE1, TLE2, TLE5, TLK1, TLR4, TM4SF4, TMEM131, TMEM158, TMEM186, TMEM259, TMEM266, TMEM267, TMEM63A, TMEM87A, TMOD1, TMOD4, TMPRSS4, TMSB4X, TNFAIP8, TNFRSF10B, TNFRSF19, TNFSF15, TNPO3, TOB1, TOMM20, TOPBP1, TOR1AIP2, TP53BP2, TPCN1, TPM1, TPM3, TPP2, TPPP3, TRIB3, TRIM29, TRIM51, TRIM59, TRIM6, TRIO, TRIP13, TRMT1, TRMT61A, TRNP1, TRO, TRPM4, TRPV2, TRUB1, TSC2, TSC22D3, TSG101, TSPAN15, TSPYL1, TSSK2, TTK, TTN, TTPA, TTYH3, TUBA1B, TUBB, TUBB2A, TUBB4A, TUBB6, TUSC3, TWIST2, TYMS, UBA52, UBE2C, UBL3, UBXN7, UCK2, UGDH, UGP2, UGT1A8, UGT2A1, UGT2B15, UNC119, UNC5B, UNCX, UNG, UPF3B, UPP2, UQCC4, UQCRB, UQCRC1, USP10, USP17L2, USP18, VAMP2, VAMP5, VASH1, VAV3, VDAC2, VIM, VKORC1, VPS13C, VPS33B, VPS37C, VRK1, VTN, WDR1, WDR11, WDR45, WDR6, WIPF1, WNT4, WNT5A, WRN, WSB1, XBP1, XK, YBX1, YBX3, YES1, YIPF5, YTHDC1, YWHAE, YWHAG, ZBED2, ZCCHC24, ZCCHC8, ZDHHC8, ZEB2, ZER1, ZFP36L1, ZFPL1, ZFX, ZFYVE9, ZG16, ZMYM6, ZMYND11, ZMYND8, ZNF180, ZNF219, ZNF257, ZNF280D, ZNF287, ZNF335, ZNF395, ZNF423, ZNF44, ZNF445, ZNF521, ZNF564, ZNF582, ZNF583, ZNF799, ZNF92, ZWILCH

Column: 1476-4598-12-70-S6.xlsx-c2_all_v3_1_symbols_7ARACNE_FAe-GPI
Genes (1474): AADAC, AASDHPPT, AASS, ABCC2, ABCC4, ABCD2, ABCG2, ABL1, ABLIM3, ACACA, ACAP3, ACD, ACOD1, ACSBG1, ACSF2, ACSS1, ACTA1, ACTG1, ACTG2, ACTN1, ACTN3, ACVR1B, ADAM10, ADAM23, ADAM8, ADAMTS2, ADAR, ADCY1, ADCY5, ADCY7, ADCY9, ADH7, ADISSP, ADM, ADNP, ADRB2, AEBP1, AGRN, AGTR1, AK2, AK4, AKAP1, AKR1E2, AKT3, ALAS1, ALB, ALDH1A2, ALDH1A3, ALDH2, ALDH4A1, ALDH5A1, ALDH7A1, ALDH8A1, ALDH9A1, ALDOA, ALG6, ALX3, AMOTL1, ANAPC1, ANGPT2, ANK3, ANKRD29, ANKRD36B, ANKRD7, ANLN, ANP32B, ANXA1, ANXA9, AP2M1, AP3B1, APBA3, APOE, AQP11, ARAP2, ARC, ARFRP1, ARHGAP25, ARHGAP6, ARHGDIB, ARID3B, ARIH1, ARL6IP5, ARPC5L, ARSD, ARTN, ASB1, ASB3, ASCC3, ASF1A, ASMTL, ASPA, ATAD2, ATF3, ATG4D, ATL2, ATOSA, ATP2A2, ATP4A, ATP5MC1, ATP6V0A2, ATP6V0B, ATP6V0D1, ATP6V1D, ATP6V1E1, ATP8B4, ATR, ATRN, AUH, AURKA, AURKB, AVPI1, B2M, B3GAT3, BAD, BAG1, BAG3, BAHD1, BATF, BATF3, BAZ2B, BBS9, BCAM, BCAP29, BCAR3, BCAS1, BCL9, BECN1, BGN, BIRC2, BIRC6, BLOC1S4, BLOC1S6, BMAL1, BMP2, BMP2K, BMP4, BMPR2, BNIP3L, BORCS8, BRCA1, BRCA2, BSG, BTRC, BUB1, BUB1B, BZW2, C11orf24, C12orf57, C1QBP, C1R, C1S, C1orf216, C1orf226, C1orf54, C2, C5, C5AR1, C7, CA3, CA8, CACNA1H, CACNG2, CACYBP, CALB1, CALD1, CALM3, CALML3, CALML5, CALU, CAMK1, CAMK2G, CAMLG, CANT1, CAPZA2, CASP8, CASP9, CAV1, CAVIN1, CBFB, CBLB, CBS, CBX3, CBX8, CCDC14, CCDC85C, CCL18, CCL4, CCL5, CCN2, CCNA2, CCNB1, CCNB2, CCNC, CCNE1, CCNE2, CCR2, CCT2, CD14, CD1E, CD200, CD24, CD247, CD2AP, CD34, CD38, CD58, CD68, CD79B, CD83, CD86, CDC14B, CDC20, CDC27, CDC42, CDC42BPA, CDC50B, CDCA8, CDH11, CDK3, CDK7, CDKN1C, CDKN2AIP, CDSN, CELF3, CENPE, CENPM, CEP41, CEP55, CEP63, CERS2, CES4A, CFAP410, CFAP44, CFB, CFD, CFH, CFI, CH25H, CHD3, CHD4, CHD8, CHEK1, CHI3L1, CHRDL1, CHST15, CIB1, CIP2A, CIPC, CLDN8, CLDND1, CLEC4D, CMAS, CNIH1, CNOT10, COBL, COL15A1, COL27A1, COL4A1, COL5A1, COL5A3, COL9A1, COMMD9, COPA, COPE, COQ8A, COX7A2, COX7C, CPE, CPXM1, CRCT1, CREB3L3, CREB3L4, CREM, CRIPTO, CRK, CRYAA, CSF1R, CSNK2A1, CSNK2B, CTBP2, CTNNA1, CTNND2, CTPS1, CTPS2, CTSK, CUL1, CUX1, CUX2, CX3CR1, CXCL1, CXCL11, CXCL12, CXCL3, CXCL8, CXorf38, CYB5B, CYBA, CYFIP2, CYGB, CYLD, CYP1A1, CYP1A2, CYP27B1, CYP2E1, CYP2S1, CYP3A43, CYTH4, DACH1, DAG1, DAP, DAP3, DARS1, DBI, DBN1, DBT, DCP2, DCPH1, DCX, DDB2, DDIT4, DDR1, DDX27, DDX60, DEFB1, DEFB112, DEFB4A, DENND1B, DEPDC1, DET1, DGKA, DHCR24, DHTKD1, DKK1, DLC1, DLGAP5, DLK2, DLL1, DNA2, DNAJB1, DNAJC13, DNAJC7, DNASE2, DNM1, DNPH1, DOCK7, DPAGT1, DPYSL3, DRAP1, DRC8, DST, DTD2, DTNB, DUSP4, DUSP5, DYNLT1, E2F2, E2F5, EBPL, EDEM3, EEF1A2, EEF1B2, EEF2, EFEMP2, EFNA1, EFNB1, EFNB2, EGF, EGFL7, EGLN3, EIF2AK2, EIF4B, EIF4G2, EIF4G3, ELK1, EMP1, ENPP2, ENPP4, EPB41, EPB41L1, EPB41L4B, EPHX1, EPYC, ERBB4, ERLIN2, ESRRB, ETF1, ETS2, EVA1B, EVI2A, EWSR1, EXOSC10, EYA1, F13A1, F2RL1, FAABTP, FABP4, FADS1, FAH, FAM120AOS, FAM169A, FAM171A1, FAM50A, FAM53B, FAM91A1, FANCE, FAS, FASLG, FAT1, FAXDC2, FBN1, FBXO17, FBXO38, FCN2, FECH, FER, FEZ1, FFAR3, FGF10, FGF7, FGF9, FGFR3, FHDC1, FHIT, FHL1, FILIP1L, FLNB, FLT3LG, FMO1, FN1, FNBP1L, FOS, FOSB, FOSL1, FPGS, FRY, FTL, FTSJ3, FUT9, FXYD1, FYN, G0S2, G6PC1, GAB2, GABBR2, GABRA2, GABRE, GADD45B, GALNT10, GALNT6, GAS7, GATAD2A, GBA1, GBE1, GBP2, GBP7, GCH1, GCK, GCKR, GCM2, GFRA3, GGT1, GGT7, GHSR, GINS1, GINS2, GINS3, GJA3, GJB2, GLA, GLI3, GLIPR2, GLMP, GLOD4, GLS2, GLUD2, GM2A, GMFB, GNA15, GNAL, GNAQ, GNAS, GNAT1, GNB2, GNB3, GNB5, GNG11, GNG12, GNG5, GNPTAB, GON7, GPR135, GPR152, GPR153, GPR18, GPR183, GPR37, GPR68, GPR75, GPR83, GRB14, GREM2, GRTP1, GSTA4, GSTK1, GSTM3, GSTO1, GSTZ1, GTF2B, GTF2H3, GTPBP1, GUCY1B1, GULP1, GYPA, H1-6, H2AC21, H2AC6, H2AX, H2AZ2, H2BC11, H2BC12, H2BC12L, H2BC21, H3C1, H3C3, H3C6, H4C1, H4C11, HACD2, HAUS6, HDAC1, HDAC5, HDGFL3, HEATR3, HES1, HFE, HGH1, HIC2, HIP1, HLA-DPA1, HLA-DQA1, HLA-DQB1, HLA-DRB4, HLX, HMGA2, HNRNPA0, HNRNPA2B1, HNRNPA3, HNRNPH1, HNRNPL, HOOK1, HOXB7, HOXC10, HOXC13, HPRT1, HRAS, HSF2, HSP90AA1, HSP90AB1, HSPA12A, HSPA1B, HSPA6, HSPA8, HSPB6, HSPD1, HTR2A, HTR4, HUNK, ICAM2, ID1, IDH1, IDI1, IER3, IFI27, IFI30, IFIT3, IFNA17, IFNA21, IFNA5, IFNAR2, IFNB1, IFNGR2, IGF1R, IGF2, IGF2R, IGFL3, IKZF1, IL10, IL10RB, IL17RB, IL1R1, IL1R2, IL1RN, IL27RA, IL33R, IL36G, IL6, IL6ST, ILK, IMPA2, INA, INPP1, INPP5F, INSIG1, IP6K2, IPO5, IQSEC2, IRF1, IRF8, IRS1, IRX3, ITCH, ITGA11, ITGA2, ITGA3, ITGA4, ITGA5, ITGA6, ITIH2, ITM2B, ITM2C, JAK2, JARID2, JCAD, JDP2, JMJD6, JOSD1, KAT6A, KCND2, KCND3, KCNJ11, KCNJ15, KCNJ16, KCNJ8, KCNK1, KCNMB4, KCTD13, KDM3A, KDR, KHK, KIAA0513, KIF11, KIF14, KIF1C, KIF20A, KIF2C, KIFC3, KL, KLC1, KLF2, KLHL20, KLHL36, KLHL5, KLK10, KLK11, KLK13, KLK7, KNL1, KNTC1, KPNA2, KRT1, KRT20, KYNU, L3HYPDH, LAMA2, LAMA4, LAMA5, LAMB3, LAMC1, LANCL3, LAPTM5, LAS1L, LAT2, LCN2, LDHA, LGALS3, LGALS8, LGALS9, LIF, LIG1, LIMD1, LIMS3, LIN28A, LLGL1, LMBRD1, LMNA, LMO2, LMO4, LMO7, LOC728392, LPAR1, LPCAT1, LPCAT3, LPGAT1, LRCH4, LRIG1, LRP4, LRR1, LRRC8C, LSM3, LUC7L3, LUM, LY6E, LYPD2, LYPD6, LYPLA1, LYPLA2, M6PR, MAD2L1, MAGEA10, MAGED2, MAGOH, MANF, MAOA, MAP1B, MAP2K2, MAP2K4, MAP2K6, MAP3K8, MAPK1, MAPK12, MAPK3, MAPK6, MAPK8, MAPKAPK3, MARCHF8, MARCKS, MAVS, MBOAT7, MCCC2, MCM3, MCM4, MCM8, MCTS1, MDH1, MED1, MED10, MED13, MED17, MEF2C, MERTK, MET, MGLL, MGRN1, MGST1, MICAL2, MIEF1, MKKS, MKNK1, MKNK2, MLF2, MLH3, MLIP, MME, MMP14, MMP2, MMP3, MMP9, MORC4, MOS, MPDU1, MPZL1, MRPL10, MRPL18, MRPL32, MRPL42, MRPL49, MRPL50, MRPL52, MRPS12, MRPS22, MS4A4A, MSI1, MSN, MT1B, MT1G, MTF1, MTHFD2L, MTMR11, MTMR7, MTOR, MTX1, MUC20, MUSTN1, MX1, MX2, MXI1, MXRA7, MYB, MYC, MYCN, MYH10, MYH11, MYH2, MYH8, MYL9, MYRF, NAA60, NAGPA, NAP1L1, NAPA, NAPRT, NASP, NAV2, NAXE, NBL1, NBN, NCAM1, NCAPH2, NCBP1, NCCRP1, NCF2, NCOA3, NCOR1, NDNF, NDRG2, NDRG3, NDST1, NDUFA13, NDUFAF4, NDUFB2, NDUFS6, NECTIN4, NEFM, NEMF, NEO1, NET1, NEU1, NEUROD2, NFIB, NFKB1, NHLH2, NHSL2, NIBAN1, NIN, NKG7, NKX2-8, NLK, NLRC5, NME7, NNMT, NPDC1, NPFFR1, NPM1, NPM3, NQO1, NR1D1, NR2F2, NR4A1, NR4A2, NRAS, NRBP2, NRCAM, NRIP3, NTAQ1, NUAK1, NUP133, NUP62CL, NUP88, NUP93, NUPR1, NUSAP1, OAS2, OCEL1, OCLN, ODC1, OGA, OGT, OLR1, OPN3, OPRD1, OPTN, OR13C5, OR1Q1, OR52K2, OR5P3, ORM1, ORM2, OTULIN, P2RY6, P3H2, P4HA1, PAK1IP1, PAK2, PALLD, PAWR, PBK, PBX1, PBX4, PCCA, PCDH18, PCDHGA12, PCF11, PCGF3, PCGF5, PCGF6, PCLO, PDCD10, PDCD2, PDE10A, PDE1A, PDE1B, PDE3A, PDGFA, PDGFC, PDGFRA, PDGFRB, PDK1, PDK4, PDLIM1, PDLIM7, PDPN, PDZK1, PDZK1IP1, PEG10, PELI1, PENK, PEPD, PEX1, PEX12, PEX5, PFDN5, PFKFB1, PFKP, PFN2, PGR, PHF11, PHF3, PHGDH, PHIP, PHLDA1, PHLDA2, PHLDA3, PHLPP1, PHTF2, PHYH, PICK1, PIK3CA, PIK3CB, PIK3CG, PIK3IP1, PIK3R1, PIK3R2, PIK3R3, PIK3R5, PIM1, PKIA, PKM, PLAT, PLAU, PLCB1, PLCG1, PLEKHA4, PLEKHO1, PLK1, PLK2, PLOD3, PLPP2, PLPP3, PLPP5, PLS1, PLSCR1, PLXDC1, PLXNA3, PMAIP1, PMM1, PNP, PODXL, POLD1, POLD2, POLD4, POLQ, POLR2D, POLR2G, POLR2H, POR, PORCN, POU2F3, PPA1, PPFIA1, PPIC, PPIF, PPM1G, PPOX, PPP1CB, PPP1R14A, PPP1R16A, PPP1R3B, PPP1R3D, PPP2CA, PPP2R1A, PPP2R3A, PPP2R5D, PPP4R1, PPT1, PRDX2, PRKAB2, PRKACB, PRKACG, PRKAR1A, PRKAR2A, PRKCE, PRKCG, PRKCI, PRKDC, PRKRA, PRMT2IP, PRPF6, PRR5-ARHGAP8, PRSS23, PRUNE2, PSEN1, PSEN2, PSMA5, PSMB10, PSMB7, PSMB9, PSMC2, PSMC5, PSMD1, PSMD10, PSMD11, PSMD14, PSMD2, PSMD4, PSMD7, PSMD8, PSME1, PSME4, PSMF1, PTCRA, PTDSS1, PTEN, PTF1A, PTGR1, PTGS2, PTH1R, PTK2, PTMA, PTN, PTP4A1, PTP4A3, PTPN14, PTPN18, PTPN2, PTPN21, PTPN6, PTPRC, PTPRJ, PTPRN, PTPRN2, PXMP2, RAB11A, RAB11FIP2, RAB13, RAB3GAP1, RAB3GAP2, RACK1, RAD51AP1, RAET1G, RAF1, RALGPS2, RAP1A, RAPGEF5, RASA1, RASL11A, RBBP4, RBFOX1, RBM12, RBM3, RBM34, RBM39, RBM4, RBP4, RCAN1, RCC1, RET, REV3L, RFX1, RGMA, RGS1, RGS2, RGS4, RHBDF2, RHOA, RHOB, RIC3, RIF1, RIPK4, RIPOR2, RMDN1, RNASET2, RNF122, RNF181, RNF187, RNF2, RNF4, RNF44, RNF6, RNGTT, RNPS1, ROR2, RORA, RPE, RPF1, RPGRIP1L, RPL13, RPL15, RPL26, RPL3, RPL31, RPL34, RPL37A, RPL5, RPL7A, RPL8, RPLP0, RPS11, RPS15, RPS17, RPS21, RPS23, RPS27A, RPS27L, RPS6KA6, RPS9, RTN4, RTRAF, RUBCN, RUNX2, RUNX3, RXYLT1, RYR3, S100A8, S100B, SARM1, SAT1, SAXO4, SBNO2, SBSPON, SCCPDH, SCFD2, SCG5, SCN2A, SDC1, SDHA, SEC23A, SEC23B, SEC61A1, SEC62, SEL1L3, SELL, SEMA3A, SEMA3C, SEMA4C, SEMA5A, SENP2, SEPTIN7, SEPTIN9, SERPINA6, SERPINB2, SERPINE1, SERPINH1, SESN1, SETBP1, SETMAR, SFPQ, SFRP1, SFTPD, SGCB, SGCE, SH3BP1, SH3RF1, SHISA5, SIGIRR, SIRPA, SIRT7, SKA1, SKI, SKIL, SLA, SLAMF8, SLC11A1, SLC12A5, SLC16A1, SLC1A4, SLC1A5, SLC1A6, SLC24A2, SLC25A37, SLC2A2, SLC2A3, SLC2A7, SLC30A1, SLC33A1, SLC39A13, SLC39A14, SLC39A6, SLC44A1, SLC4A1, SLC6A15, SLC7A1, SLC7A5, SLC9B2, SLCO2A1, SLCO3A1, SLFN12L, SLIT2, SMAD7, SMAD9, SMC2, SMPDL3B, SNAPC4, SNED1, SNRPA, SNRPA1, SNTB1, SNX10, SNX18, SNX19, SOCS1, SOCS3, SOD1, SOHLH2, SORBS1, SORL1, SOS2, SP100, SP8, SPATA7, SPC24, SPDEF, SPDL1, SPG7, SPINK4, SPINK9, SPINT1, SPIRE1, SPRED2, SPSB3, SPTBN1, SPTBN4, SPTY2D1, SRGN, SRSF3, SRSF6, SRSF8, SSB, SSR1, SSTR1, ST3GAL5, ST6GALNAC1, STARD10, STAT1, STAT3, STC1, STEAP1, STIP1, STK33, STK38, STOML2, STT3A, SULT2A1, SULT2B1, SUPT5H, SURF1, SUSD5, SUSD6, SUZ12, SVEP1, SYBU, SYCP2, SYNDIG1, SYNGR2, SYNPO2, SYT11, SYTL2, TAC1, TAF1, TAF15, TAF1D, TAF9B, TAL1, TAP1, TARDBP, TAX1BP3, TBC1D8, TBCB, TBXT, TCAF1, TCEA2, TCERG1, TCF12, TCF25, TCIM, TCIRG1, TDG, TEC, TERF1, TF, TGFA, TGFB1, TGFB2, TGS1, THAP4, THBS1, THOC7, THRAP3, TIAM2, TIE1, TIMM17A, TIMMDC1, TK1, TLR3, TMCO4, TMED7, TMEM106A, TMEM135, TMEM176B, TMEM187, TMEM201, TMEM209, TMEM229B, TMEM230, TMEM45A, TMEM62, TMEM63A, TMEM67, TMIE, TMOD1, TMSB15A, TMTC1, TNC, TNFAIP1, TNFAIP2, TNFAIP3, TNFAIP6, TNFRSF10B, TNFRSF11B, TNFRSF9, TNFSF12, TNIP1, TNNC1, TNNC2, TNNT2, TOB1, TOGARAM1, TOLLIP, TOX, TP53, TP53AIP1, TPBG, TPM1, TPP1, TPX2, TRA, TRAF4, TRAF6, TRAM1, TRAPPC14, TRAPPC8, TREM1, TREX1, TRIM11, TRIM15, TRIM16, TRIM2, TRIM9, TRIP6, TRPM2, TRPS1, TSC22D3, TSFM, TSHZ1, TSLIG3A, TSN, TSPAN11, TSPAN12, TSPAN3, TSPO, TSPOAP1, TSPYL4, TTC39A, TTC39C, TTC9, TTK, TTLL3, TTN, TUBA1A, TUBB4B, TWF2, TYMS, UBA52, UBALD2, UBAP2, UBC, UBE2D1, UBE2J1, UBE2K, UBE2L3, UBE2NL, UBE2S, UBXN10, UCK2, UCP2, UGCG, UGP2, UGT2B4, UMPS, UNC5B, UPF3A, UPF3B, UQCRC1, USO1, USP18, USP36, USP9X, UTP23, VAMP8, VAPB, VARS2, VAV1, VAV3, VCAN, VDAC1, VEGFC, VIM, VPREB3, VPS37B, VPS54, VSNL1, VSTM2A, VTN, WASF1, WBP11, WDFY1, WDR59, WEE1, WNK4, WNT6, WT1, WWC1, XBP1, YARS1, YEATS2, YPEL2, YRDC, YWHAE, ZC3H7A, ZDHHC2, ZEB2, ZFP36L2, ZMAT1, ZMYM6, ZNF114, ZNF189, ZNF19, ZNF226, ZNF275, ZNF365, ZNF385A, ZNF395, ZNF423, ZNF433, ZNF501, ZNF503, ZNF512B, ZNF518A, ZNF518B, ZNF703, ZNF75D, ZNF76, ZNF91, ZNHIT2, ZWINT
